Paper: PMC6763787
Gene lists read by software from the paper's tables and supplementary files (Rummagene). Names were converted to human gene symbols, whatever the organism studied; row order is not kept.

Column: MOL2-13-2227-s001.docx-2-Gene_name
Caption: GEO (http://www.ncbi.nlm.nih.gov/geo/query/acc.cgi?acc=GSE85218). Demographic and clinical information for the GSE85218 dataset is summarized in Table **S1**  Table S1. Clinicopathological features of patients in the GSE85218 dataset. Table S2. Comparison of distribution of clinical characteristics between the training and validation set. Table S3. The multivariate Cox regression coefficients of the genes in the 23‐mRNA‐based prognostic model. Table S4. Comparisons of the predictive value of the 23‐mRNA‐based prognostic model and the random model based on a random subset of 23 genes. Table S5. Compounds with an enrichment score ≤ −95 that could target pathways associated with MB stemness  Click here for additional data file
Genes (22): ATOSA, PIP4K2A, TMEM38B, FKBP4, FRZB, COLGALT1, TMEM185B, CPE, TIMM50, KIAA0825, NLGN4Y, TOMM40, PROSER1, LPCAT3, EFEMP2, LDB3, KCNG1, TRIM28, MTRR, ADAMTSL3, ITIH2, TRMT1
